Paper: PMC5635801
Gene lists read by software from the paper's tables and supplementary files (Rummagene). Names were converted to human gene symbols, whatever the organism studied; row order is not kept.

Column: medsci-04-00012.nxml--Cancer-Related_Genes
Caption: containing known cancer-related genes as compared to the references (Table 3, Table 4 and **Table 5**)  Newly-identified CNAs (deletions) contain known tumor suppressor genes in cases onlyTP73AHRRMAD1L1TSC2AXIN1SMYD4SAFB2SAFB
Genes (6): AXIN1 HBA2 HES5 PRDM16 STK11 TSC2

Column: medsci-04-00012.nxml--Gene_Name
Genes (8): AHRR AXIN1 MAD1L1 SAFB SAFB2 SMYD4 TP73 TSC2
